Source: Rummagene, which extracts columns of genes from supplementary tables. Genes are given as human symbols even where the study used another organism, and not in the table's order.

Genes (2041): SUCLG1 ZNF839 RPL37 FIP1L1 CILP2 PTRHD1 AHI1 PSMG1 VDAC3 INTS8 PNRC1 AP2M1 SH3GLB1 SPAG6 MEIG1 ARHGAP9 NUDCD2 MT-CO1 TRIM61 CFAP95 CDKL2 SSNA1 ELAVL1 HSPBAP1 LRRIQ1 PLRG1 P4HTM IP6K2 KHSRP EIF3M HNRNPH3 WBP11 FAIM2 PPP3CC GGPS1 DYNC1I2 RARS2 NIFK MRPL34 TP53RK TSSC4 CCDC89 NCOR2 SLC51B HOXA7 DDX24 EBNA1BP2 SSMEM1 SMC5 TPRKB PKD2L2 CYLD CBX3 C12orf75 DSTN PCM1 CCDC83 FKBP2 LMAN2 DDX50 SEC63 NEDD8 NOP53 ATG9A DNAH7 DCAF4L1 SMC3 GOLGA8M NUTM1 ITGB3BP UBE2S SNX9 UQCRFS1 DDX39A YIPF5 MRPS14 C2orf69 SRPK1 COA4 UQCR10 DNAAF4 IFT88 LRRC73 HDDC2 CCNO ARMC2 CNOT2 AGPS TYMS ZNRD2 TYSND1 DEF6 SNW1 PIH1D2 GART ART5 ANAPC10 TMEM170A RPL36AL EEF2 GFPT1 MANF MRPL18 ATP6V1B2 C11orf97 LRRC34 HVCN1 MAPK13 CENPU PEBP1 PTTG1 PLN REEP5 RAD50 TIMM9 IFT22 CATSPERT FAM161A SELENOW VPS28 NBPF19 RNF149 CCDC148 H2AZ1 C10orf67 TM2D2 OXSM WDR53 HSPA8 PSMD6 SLAIN1 ARL14EP YJU2B TBPL1 RNF10 SERBP1 ASRGL1 TTC17 GALNT3 ZBTB32 RPL13A SYCE2 YBX3 SRP9 BNIP3 DNAJC8 MRPL52 SLC35D1 RPL22 AHRR TIMM17A BUD31 MTX2 ACR CFAP221 CFAP298 RNGTT FASTKD4 ALDH9A1 DYNLT1 GLRX3 LYRM4 SNRPF MDH1B CCDC110 CCDC150 FAM47E ODAD2 SLC25A2 YIPF2 IFT70A EQTN OSBPL2 MRPS33 RMND5B REC114 YAE1 CEP41 PSTK CSNK2B FSIP1 SPAG8 PYROXD1 YTHDC2 SUPT5H IFT56 STRAP DAZAP1 PLK4 PFDN4 STK33 ENPP2 TRIP12 MKKS RNF34 DZIP3 AQP5 MSH6 DLGAP2 LYPLAL1 MRPL17 RAP1A ARGLU1 AKAP12 CPSF3 ENY2 GLT8D1 TCEA2 PSMC2 MTMR2 EXOC1 SYNJ2BP MKRN1 PTCD3 CCDC18 TZMP1 ATP5MG MLH1 GNG5 SIVA1 FAM227B PHOSPHO2 FLACC1 PKIG MORF4L1 TSG101 UBE2L3 RAB14 CUTC RPL39L PRKAA1 GOLGA6L4 BORA RANBP9 OLFML2B SPESP1 CNOT4 CD320 POLD3 HTATIP2 CMC2 UBA2 SLC6A16 COPS2 RPL35A SYNGR1 ANKRD13A SHMT1 PFKP ZNF800 RPL28 ABHD8 CEP15 IL13 POC5 KATNB1 ZFAND5 THOC7 HADHB PAIP2B TIMMDC1 RTF1 ATG12 RHBDD2 C4orf17 CIAO1 STX18 RAB11FIP5 SRSF7 SEC22A DNAJC21 TGIF1 CLIC1 BOLL DPM3 MED21 THUMPD3 SLIRP RAMAC KARS1 PSMA8 TMEM95 SSR3 MDH2 NDUFS4 RPS11 KIF5B USP1 CCT7 CHCHD1 PIAS1 DNTTIP1 TASOR2 PIERCE1 TMEM232 NUP50 TESC CCNB2 ATP5IF1 DACH1 STK31 GTF2E2 RGL4 LYST NKIRAS2 PPHLN1 LYRM2 HSBP1 ARMC1 PSMD13 ISCU MALL GLIPR1L2 MIEN1 PNMA1 CCDC62 C1orf105 ZNF473 GOLGA8R UBE2C CPTP SLTM MTFR1L DAZL LRPAP1 ORMDL2 ZNF560 SLC25A26 CFAP107 EPC1 GGN ALDH1A2 RPL3 AATF PLEKHJ1 BAG2 CCDC146 TMEM70 DYNC2LI1 EIF6 SDE2 FIS1 UQCRB COX17 NMNAT3 DNAAF11 DCTN2 ERLIN1 CRIPT DUSP15 HCFC2 SEC23B SAC3D1 GPR85 SELENOS ELP5 COPS8 TRIM13 HNRNPLL CGRRF1 RPS24 CDC20 LZTFL1 MRPL36 PSMD8 HSP90AA1 ANAPC11 DEUP1 ATG4D SFT2D1 LSM8 VDAC2 SMIM22 AP3S1 ATG4C CKLF KIF23 KIF2A TRAPPC2L SRI CENPW CRBN ELAVL2 PCBP2 MTG2 LUC7L DTWD1 NHP2 WAPL MAPKAP1 CCER1 ACTL6A ILF2 SMARCB1 CISD1 SAXO2 PDCD5 NDUFS7 PAF1 RPL37A GAPVD1 UBAP1 ADAM32 RPL26L1 AMDHD2 TTC1 PRKRA CHURC1 LCMT1 RPL31 IFT52 RALY MED19 COA5 NACA C22orf39 RPL22L1 RAB11A PPP1R2 LYRM7 PHTF1 ARPC2 SUPT20H COXFA4L3 TOMM5 PSMB3 TFPI ACTR6 RAD23A YBEY PSMC3 CCDC117 COX11 KPNB1 LETM2 RNPC3 NDUFB10 PIAS2 MIIP CDIPT PPP1CC ZNF10 TMIGD3 DNTTIP2 RBMS1 PRADC1 VPS8 CCDC127 SKP1 CKS2 TMPRSS12 MOB1A VCP SOBP TTI2 RETREG2 ZNF563 MRPL19 BIRC5 LRRC28 CAPNS1 GCC2 NSMCE1 MAGI3 RNF32 RPS13 DLGAP5 MRM3 RPL38 UPF2 DMAC1 KLB EAF2 U2SURP FAM24A C9orf78 ATG3 DRAP1 CYC1 CFAP53 GKAP1 KLHL27 TRMT10C HSPA4 BCKDHB CEP70 PIERCE2 NTPCR GTPBP8 PPP6C GOT1 RPUSD3 LRR1 FAM228A KAT5 ATP5F1B DNAJB2 COPE RPL14 PALLD VPS26A GOLGA8N KRT72 HORMAD1 NOL4L FUS APPL1 CFAP97 DRC7 CCDC136 GDI2 NDUFA3 SLAIN2 SLC9A2 RPAP2 CIP2A CFAP300 ZNF692 PRPF18 EIF1AY CENPF PSMA2 BLTP3B FYRD1 CHMP2A RER1 SERP1 LENG1 PSEN1 TRIM37 RPL10L PPP6R2 NKX6-1 DNAAF6 CCDC167 HLA-B SUMO2 PET100 PRPSAP1 PRPF6 DEGS1 CATSPERE TCFL5 LRRFIP2 RPN2 CCDC38 BSG TRIM24 ODAD4 NSD2 IZUMO4 PIP5K1B EFCAB7 DNAJC10 POLR3F RPAIN CD59 MAP9 RPL13 PDXK GMNN PPP2R3C TRAPPC12 NR1H2 MIMS1 BUB3 GINM1 DESI2 CD47 MRPL47 FAM217A SIMC1 NDUFB3 CDK1 SPAG5 TOE1 NDUFAF7 NAPRT CEP57L1 HADHA SETD3 LHFPL6 CCDC86 IFT43 CCDC74B CSRP2 ZC3H11A TMEM254 ESD IFT74 TUBA3D CHRDL2 MRPL42 SNU13 ARF1 PSMB7 ORC3 IWS1 COPS4 SPATA16 COX20 NFE2L2 RPL8 SNAPC1 B9D1 POMP RALGPS2 YBX2 ZNF821 PHF3 RPS10 SFMBT1 CALM1 PFDN6 HMGN2 PLK2 TP53I13 PPP2R5C FBXL5 GULP1 POU2AF2 TPRG1 UPF3A NOL7 UBE2D2 UBE2V2 CALR CHTOP RING1 DNAI1 BRD8 WNK1 NUSAP1 CEP19 ACRBP HNRNPA1 FBXO36 NSRP1 FAU MMADHC GPATCH2 NME5 RPL7A DNAI3 RPS29 GRK4 CNIH1 PAPOLA MTCH2 RWDD2A NAA30 PDAP1 MGAT4D NDUFAF1 MVD RRP15 FAM162A CEP126 CYB5D2 THOP1 RRAGA GOLGA6L2 NAGK CHCHD6 CABCOCO1 KCTD19 RBBP6 STK11 DYRK3 TECR SRRT CFAP119 BTF3L4 CFAP92 ZNF596 GNAI3 GLIPR1L1 TMEM217 ACER3 SNAP29 NDC80 PNN DNAJC15 PKNOX1 TMEM59 GTPBP4 MRPS31 UIMC1 PANK2 CMTM2 EPB41L5 LRWD1 TPD52L3 FAM174A UBB NUCKS1 FAM186B PHKG2 RPL11 RPL32 WWP1 SPINK2 CCDC138 CCDC42 ZNF688 GNL1 CCT3 RPL19 RPS23 AZI2 ATG4B TRMT13 IQCK RIOK1 POLR2E RPF2 PTMA SEC61B B3GALT4 PPA2 CDK7 DBI SPEF2 GRK3 ADAM18 CCNH BBS5 DRG1 LAMTOR5 TRAM1 MRPL54 SLC25A33 SVIP INSL6 TASOR ATP5MK DYNC1LI1 RTN3 C16orf86 BRD7 STX17 NIP7 EMC3 DUS3L ANKRD7 TBC1D12 SPAG1 ZFR IAH1 CDKN2D DAPK3 CCDC82 GABARAPL2 RDH14 GNPNAT1 EIF3L GTSF1 RTN4 FUCA1 NUDCD1 CD19 DHX16 TPGS2 SYCP3 MRPS30 SHOC1 ACSL3 IL4I1 CSDE1 SUPT4H1 RPL27 ARL5B CIRSR KDM4D ADCK2 MTIF3 TMEM126A TBL2 UBE2J2 DST METTL23 GEMIN6 CTNNBIP1 MPC1 RPS8 SLCO6A1 SMIM7 WDR54 NKIRAS1 CCDC39 PXYLP1 CNOT10 RUMY1 LSM3 TACC3 TMEM50B SMARCA5 COMMD4 CARTPT C5orf15 CFAP206 PABPC4 NT5C3B MT-ND2 NDUFS3 IFT25 SLC25A19 PWP1 APH1B METTL3 LMNA SOD3 TSACC HIBCH MAGOH PRCP RNF114 ANKRD55 ABRA HSPB9 TRMT112 ATP6V1E2 UBE2Q2 KRT23 GK2 C15orf61 DCAF7 NDUFS6 INO80C PKMYT1 CEP55 MTRF1 PBK EIF3D DYNC2I1 EMC7 SBNO1 ACADS SOS1 BTG1 ADAD2 CAPRIN1 CFAP45 STT3B ADAM2 SRSF12 YEATS4 ARL6 PRPH LRRC37B CALM3 ARV1 ARL3 PDZD9 GOLGA8B SRSF11 ATP5PF NBPF14 SPCS1 AGFG1 CLDN12 CNBP SMC6 RSF1 KPNA5 CEBPG MORF4L2 EIF4A3 LYZL6 RPL24 RB1CC1 LDHA STMP1 POLL GADD45GIP1 SLC2A8 VCX3B ORC2 PLEKHB2 MRPS16 CYB5R2 ODC1 SAMD15 SPDYA IPO8 ETFRF1 SIRAL1 MRPS18C PAICS SPA17 TBCC MTREX UTP11 ZC2HC1A NDUFA5 TMEM202 ATP23 PABPC3 HEXIM2 RFX2 PRKAR1A BNIP3L CTR9 TESMIN NME8 ZPBP2 OIP5 AARD NUDT4 CARD19 BANF1 EMC4 SF3A3 CDC25C TP53I3 UCHL3 CDK11B HOXD8 CFAP77 TRDN BBS12 NUDT16 RPS27A NME7 PPIL3 TEKTL1 ARMH2 FAAH RAB28 ORMDL1 NAPA THOC1 CTAGE1 DNAJB13 ISOC2 RYBP DDX46 SLCO3A1 AURKAIP1 CEBPZ CBARP CCDC7 SLC25A31 ATP5F1E SMPD2 NDUFC1 C12orf76 SMDT1 RNF126 RAD51C COMMD1 COMMD8 RSPH6A SNUPN COXFA4 NPHP1 CEBPZOS MRPL13 MRPS9 LRRC59 ZNF689 BCAS2 NOSIP DYNLT2 TSN TAF7 COX7C CCT4 PSMC4 HSPA14 TMEM243 RPS3 SVBP TTLL7 KLHDC2 C22orf23 DNAI4 YIPF4 DLX6 DALRD3 COX6A1 SPATA2 CNOT1 HINT1 MRPL51 USP14 SWT1 SNRPB2 GPATCH11 HDLBP ATG9B RBM39 MICU2 DNAL1 DHX32 SGO1 CFAP126 KRT10 RPS16 SPPL2B AMN1 IQUB CBLN1 ODF2L DBF4 DCAF13 XRCC5 RPL4 SF3B4 CYCS PTK2 LAMTOR4 SMIM19 TXNL1 STIP1 RPSA WDR5 SMU1 COX7A2 CARS1 TLCD3B KIF9 TNRC6B COX6C SNX2 DYNLRB2 DR1 UBR5 TK2 PSENEN C8orf88 CDCA3 LYZL1 SLC26A8 LACTB2 GCA RPL5 LEKR1 CFAP52 NOP58 CFAP299 SOS2 AURKA TMEM263 ANTKMT GOLGA8S SIGLECL1 TBK1 MRTO4 EFHB NUDCD3 BPNT2 CCDC172 GGA1 ATXN10 SURF4 BET1 DHX30 ARHGAP29 PDHX OOEP PRRC2A MT-CO3 RABAC1 AGGF1 JHY COP1 CEP104 NELFE RNH1 GNAS C1orf87 MORN5 ELOC GOPC EID3 BTBD10 PHPT1 BBIP1 LRCH4 FAR2 CNTD1 CUL3 RAB32 AGBL5 MACO1 PFDN5 CCDC157 CSTPP1 RPS9 FH GPHRA PPP1R42 EIF3F TMPO KTN1 TFIP11 NARS1 CCNC YBX1 COPRS IZUMO3 CAMK4 SLC15A4 MT-ND1 RSKR YTHDC1 KCMF1 DYDC2 SDHA SPMIP7 PRELID3B MRPL33 NRIP3 ADISSP ATP5MJ NUDT1 DRC10 LACTB TUBB4B TRIM69 ARIH2 RPL23 TSLIG2 SUGP2 FAM184A KRTCAP2 TTK GPBP1 CCT2 CTNNAL1 HLA-A CRELD2 VCX RPL6 HNRNPUL1 NACA2 MGMT PTP4A2 HMMR HSP90B1 NASP SKIC8 TERB2 SIL1 H2AX SYCE1 IFT80 BAD DERL2 LYPD4 HNRNPM ALG8 HSPH1 COPS9 EWSR1 LYAR GET1 SLC1A5 TPR PIGF SLC27A5 COX5A PAPOLB KPNA2 EIF3J AQP11 SEC22C IFTAP RPA3 CDC42BPA SUMO1 ZC2HC1C NKTR DNAI2 RIIAD1 NEK2 SYPL1 DPCD RPS6 CGGBP1 C1orf52 UFM1 DCTN5 PSME4 DNAJA1 CHCHD2 ACSL6 OVOL1 C5orf47 FAM114A2 ARPC1A PPIL6 CLGN TOLLIP DNAJC27 FAM216A NDUFA8 UBAC1 NDUFAF3 GOT1L1 CFAP36 KDM5B CRAT ROPN1B WDFY4 ACBD6 ERLEC1 H1-8 PPP3R2 UBXN1 UFSP2 NDUFA2 DHX29 SMARCA4 ALKBH7 SLU7 ANKRD45 RBIS ADAM30 HORMAD2 MNS1 MAP1LC3B RPS5 SPATA22 RWDD1 MRPL2 PRDM2 PRMT2IP CENPT AXDND1 PCDH17 TCP1 ZCWPW2 NSUN7 TFDP2 NDUFA12 ARFGAP3 DAW1 GTF3C6 PSMB2 RANBP3 XRRA1 CEP83 CIAPIN1 MFF TEKT1 DNAJB1 ACYP1 NLRP1 FDFT1 MTAP HDIP1 NDUFB4 ZRANB2 DNAAF1 CCDC30 G0S2 KRABD1 SRA1 IGSF10 SRP14 NEK3 EIF2B2 RABL3 AAMDC MAPK1 TMEM116 DTX2 RPS27 KDELR2 ASF1A MRPS25 KIF20B SNX3 METAP2 ZCRB1 KIF3A TMEM220 ACTR3 LNP1 GNA11 ADGB ROPN1L PFN4 MYL12B PSMB5 UGP2 SDHAF3 RAN GTF2H5 NFXL1 PLK1 GAA PTPMT1 RPL7 HOATZ COX6B2 CDRT15L2 AP2A2 SAP30 PLIN3 HSPB7 CDK5RAP3 ERG28 LTA4H PSMD2 TOMM20 PRPS1L1 PIAS4 ZNF267 SEC11A DRC2 CCT6B PGBDF SIRPG PAFAH1B1 EXOSC8 FAM204A CDH18 CTSF BRDT COX7A2L RPL26 RANGRF TBC1D15 NUB1 TTC29 LRRIQ3 HES6 JKAMP IDE ZNF239 DZIP1 HSPA5 NSA2 TMEM230 HMGB1 SEC61G PHF20L1 RIC8A NDUFC2 PRKCD RAB13 AKAP6 HAGH YME1L1 DDX25 TPX2 TPTE EDF1 ARMC3 LRRC39 PPP1R27 EIF5AL1 CCDC59 CHCT1 UBE2T HAX1 SUB1 DNAH8 KLHDC9 INTS6 ERGIC2 CHCHD5 GMPS STAM2 SNRPD1 HIGD2A SLC35E4 ATXN2L MAD1L1 UBL5 ALKAL2 TMA7 LRRC3B UBE2H KHDRBS1 MRGBP COX6B1 SDF4 PPP1R1C RPS20 GAPDH GSTM3 SPACDR ISCA2 TIGD4 RPS26 PPP1R36 GGNBP2 ING2 DDX4 PCID2 RSL1D1 TCF25 CCNDBP1 AP2B1 BTF3 NDUFB1 CNOT3 VCX3A FLOT1 OXLD1 ZBTB48 PA2G4 RPF1 AIMP2 UBE2I TIPRL HIPK4 WARS1 SLC2A5 LIMCH1 ZNF397 C10orf88 MRPL41 EIF3H TRIOBP POMC TMTC1 NUDT6 ZNHIT1 RHOQ USP5 LRRC46 MRPL28 PDHA2 ENO1 SON TUSC1 MIER1 STARD6 DDX19B EPSTI1 ATG101 SYNCRIP PSMG2 C16orf95 ORC4 SAMD8 FBXO25 RPL15 TMEM248 RSPH9 NDUFV2 DYM DNAJA2 DNAAF8 SUGT1 SNRPC CCNK AHSA1 EXOSC9 MRPL21 MZT2B TOMM7 MPST SPSB2 WFDC3 PXDNL AASDH ESCO1 NUDC DDX5 ITGB6 PSIP1 SLC39A3 PJVK MICOS10 POLR2D BDP1 PEX3 BTBD1 EI24 TRIM33 TMEM89 IFT122 C14orf119 SCCPDH ZNF207 PPP1R12A PAIP1 PARK7 DHX15 RAB5IF PINK1 CCDC112 SLC30A1 COQ5 XRCC6 CETN1 ELF2 TRMT1L HNRNPA3 SYCP1 TEX30 VAMP8 RCHY1 CAPN11 LEPROTL1 MT-ND3 SPATA4 EGLN2 BRAP PABPC1 MEI4 RTRAF MOK CFAP91 LLPH CIB4 NAP1L1 BTD NDUFB9 PRPF40A TOX4 PEX13 MED4 ZNF165 DRC11L SHCBP1L SLC25A28 RSPH3 SOX18 ERO1B RACK1 ITGAE GRPEL1 CFAP410 TMA16 PSMA1 HSF5 INAFM2 CALM2 POLR2F EIF5B SPCS2 RPL23A FTCD RSBN1 DYNC1LI2 SSBP1 CNTRL SNX14 EMC2 RAB18 PTGES3 NMT1 ZNF789 ZNF292 UAP1 GSPT1 DEPDC1 PSMD14 DHRS4 LIPJ PGAM2 ZNF85 OBSL1 DTHD1 MAEL DDX1 OVOL2 CEP135 C11orf58 POLI CSTF1 HYCC1 TMED5 REEP3 TULP2 NKAPL LARP6 TKTL2 HSF2 AP4M1 TUBA1B PRPF38B LRRCC1 DECR1 GOLGA4 TSBP1 SAYSD1 PRRC2C CCDC158 TUFM GLRX5 RPP30 EIF2B3 DNAJB11 TAF12 CINP EIF3E TNPO1 PSMA5 REEP4 RBMXL2 DMRTB1 SPATS1 PAWR HEATR4 NCAPH DNAJC5G BOD1L2 RANBP1 RPS27L CREBL2 DHRS7B C9orf43 PSMB1 PRKACG PMPCB CIMAP1C DUS1L FAM228B CCT5 SPINT2 PPP2R1B DYDC1 RAB2A LCA5L ADSS2 CSE1L CCHCR1 IK EFCAB14 ARL4A CHMP3 POLR1H USP8 VTI1B TRIM28 WDR87 MCRIP2 STRBP SSR2 DNAJC7 TRAPPC6B BRIX1 CCNA1 ATP6V0D1 EFCAB10 TRMT10A NR2C1 ZPBP NEDD1 TXNDC9 ATP6V1F PLA2G6 HIRIP3 ARL13B ZNF461 SKIL IMMP1L ASH2L ELP4 APOM NPM1 GPR137 ARPC3 ATOX1 DHFR LAP3 C20orf96 EIF3G APOBEC2 LIN7A CMC1 PRR22 SEL1L2 RNMT INTS14 TRIR DDT RHOA ZNF233 RBM25 RUBCN YWHAQ PTTG1IP GOSR1 RPS12 GGTLC1 STYX GLB1L TXNDC12 RAB11B PODXL2 C6orf118 NAA20 SERF2 DAD1 ATF7IP2 MAPK1IP1L XRN2 ANKMY2 IFT81 H2AJ SEC62 GPN3 PDHB STK17A TMBIM4 ANKRD42 NPC2 MRPS22 SMIM26 ART3 ODF4 CBX5 EZH2 FHIP1B NDUFB5 HNRNPK ARLN CFAP210 TTC12 RSL24D1 PFKM FASTKD2 MRPL3 TWSG1 DPY30 TIPIN OST4 WDR33 UQCRC1 EIF2S2 COPS3 ZNF222 VPS37A CATSPER4 RPL34 CNOT7 NAP1L4 OAZ1 EAPP FAAP20 RPS15A PIGV PIWIL1 CCDC178 CCDC81 RCN2 MTDH LRRC49 SPAG16 CCDC171 FRG1 LARS1 AKAP9 SCG5 FRA10AC1 RPS17 CFAP251 ZMYND15 TMED10 FKBP1A RFC1 DCLK3 ATRAID CETN3 DDIT3 CLDND2 RAE1 POLR1D UNC50 ABCE1 ZMYND12 PDCD10 PGM3 LSM14A PYURF C15orf40 NDUFAB1 REXO2 SLC9B1 MCM7 SYCP2 CIAO2B POLR2H TBP TMEM225 POP4 SF3B6 CNPY3 USP44 PLAAT3 LDHC TMEM225B ZC3H15 DUSP10 RSRC2 CFAP57 RTF2 CSNK1A1 AGBL3 MRPL27 EFHC1 MT-ND5 NBPF3 UBE2A HAT1 DNAJC2 PDE6D DERL1 TIMM23 RXYLT1 PPP1R35 PSMB6 SECISBP2 RABGAP1L PHYHIPL MBD1 RPL30 PCYT2 WDR48 RNF113B FZR1 MAGI1 RNASEH2B VAMP4 CDCA2 MBD5 FAM24B CCDC181 MPHOSPH8 BIRC2 SGO2 SLC5A2 C2orf76 AURKC RCN1 DNAI7 SYCE3 SSH2 YWHAE MED26 EEF1A1 SMARCA2 UBE2K CCNB1 COX7B2 ERH SOX5 PSMD4 RMDN1 SPATA17 TADA3 ZMYND10 MCMDC2 SF3B2 FOXN3 HMGN1 ARHGAP15 SPAG9 C1orf56 ADAD1 SAP18 CFAP58 DTL TMEM50A BBOF1 ENKUR FARP1 SAT2 ANAPC16 SETD4 NDUFA6 CFAP43 CLTA GTF2A2 WBP4 TEX264 UBQLN1 PPM1G GYG1 EBAG9 ATP5PO TOMM20L CEP63 CHST13 GPANK1 SNAPC3 DCAF10 ROPN1 RGCC CAVIN3 IPO4 BLZF1 ANKLE2 C8orf89 UBXN10 BUD13 FTH1 LZIC CFAP96 CACYBP NUF2 EIF2S1 MRPL43 STAMBPL1 OSCP1 CLDND1 FAM170A GTF2H1 SERINC3 NUP88 RUVBL2 ATP5PB KATNAL2 ECH1 ZNF7 NDUFAF2 TSGA10 MT-ATP6 WASF2 FKBP4 PREPL DYNC2H1 TNIK RPL12 EHMT1 MRPS11 CAMKMT TOMM22 ETFB COMMD6 CCDC34 MUC12 HENMT1 IFT38 NUDT9 CATSPER2 CPSF7 TBCB UBE3A TUBA3C ATP5MF DNAL4 JPT1 SUPT16H FAM177A1 THTPA CREG1 PENK DYNC2I2 MRPL14 CLU CHST1 CSNK2A1 UXS1 C18orf21 SLC25A51 RPS7 CHAC2 TUBA3E TMEM183A ARF4 LRRC69 SAR1B XKR3 IFT27 PRKRIP1 EXTL2 H3-5 RIBC2 NEFM MAF1 SNRPA1 CRYZL1 MTNAP1 LRRC23 ACTG1 RPLP2 TFG YPEL1 ADO DRC3 GJA8 DCDC2 PSMD7 KRCC1 CD164 TALDO1 RBM17 MRPL39 C19orf18 MAD2L2 SRSF10 SPRYD7 PPID GFUS RNF20 ARFGEF3 CDRT15 SLC35G2 ZNF846 KIF18A RAB4A SLC4A1AP NFU1 KHDRBS3 ANKRD11 C3orf38 HMGN3 HSPA2 MYDGF CDR2 ABCF1 SPART PLAAT1 UPF3B SMC4 ZNF354A TAF9 PNISR NRXN1 PMM1 ELOF1 FNDC3A MRPS15 NOL10 HDGFL1 MRPL22 SRP19 CATSPERZ ZBTB35 ZNF143 P4HB MTHFD2L SNRPG TRAPPC3 SDHB DRC8 OLA1 RBM46 LIAT1 MRPL46 FSIP2
Column: 41422_2018_99_MOESM11_ESM.xlsx-GENE-Unnamed_9
Caption: p-value < 0.01; |logFC| > 0.25 identified differentially-expressed genes (Fig. 3c; Supplementary information, Table **S3**)  Supplementary information, Table S3

Genes (171): SPATA33 RPL30 HIP1 ODF2 NDUFA3 CCDC179 KIF2C RPS3A EIF3G SPATA19 RPL27A NDUFA13 CYLC1 RPL41 SPMIP9 ARL2 THBS3 SPEM1 SPATA6 RPL26 TPPP2 CLPB METAP1 RPL35 TCP10L FSCN3 CIMAP1D FHL1 UQCRQ ACAP1 MSMP POLR2I RPL38 PAQR7 RPS14 TSSK6 RPS18 RPS27 DGCR6L CCNY GSG1 C11orf71 SPANXD UBL4B SBDS RPL7A FAM187B SPEM2 PHF7 CAPZA3 SPATA24 C5orf52 CIMAP1B SSR4 RPL37A PGAM2 RPS10 SPATA18 PRH1 IQCF2 TSPAN1 TNP2 SH3RF2 RPL32 RABIF SPATA32 REEP6 C16orf82 UBXN6 RPS24 LYLDT1 UQCC2 BAG1 MFAP3L C11orf42 MT-ND2 MORN3 FTL COX8C TCP11 SMCP GAPDHS FAM120B STMN1 UBE2J1 CFAP68 TEX44 LPIN1 BZW1 SPANXC RND2 NDUFV3 IQCF5 ELOB SPMIP6 RPS29 SMIM47 DNAJC4 TMEM53 TSPAN6 C20orf141 TMEM31 ESS2 ARPC5L IQCF3 EIF5A2 MICOS13 RPL36 BPIFA3 MSTO1 UBA52 ACTL7A CEP170 GDPD3 FUNDC2 ZNF124 DCUN1D1 RPL34 RPS15 TSPAN16 AKAP4 RPL13 HMOX2 CDHR2 FBL RANGRF PHOSPHO1 ARPP19 C16orf78 MRPS15 RANGAP1 TSACC ADRM1 TAF10 PCP2 TNP1 RPL31 DGCR6 AQP5 RPS6 PRM1 CRISP2 LEMD1 PSMF1 RPL3 RPL11 CXCL16 SPATA3 RPL29 PFDN5 SNRPD2 FNDC8 PPDPF PKM CXorf65 SPANXB1 GPX4 H2AP OAZ3 TEX35 MEA1 C3orf22 LELP1 C10orf53 PROCA1 IQCF1 GLUL PRM2 C10orf62 MT-ND3 CT83
Column: 41422_2018_99_MOESM11_ESM.xlsx-GENE-Unnamed_10
Caption: p-value < 0.01; |logFC| > 0.25 identified differentially-expressed genes (Fig. 3c; Supplementary information, Table **S3**)  Supplementary information, Table S3

Genes (1619): SMC1B PRSS54 NPIPB15 CRBN RNF181 TIPARP SNAP29 UBE2D3 NDFIP2 USP16 NSD2 CARNMT1 SHCBP1L MED7 KPNA3 EIF1B AURKC METTL14 EIF1AX OAZ2 UNC13C PDILT ANKRD36C FAM170B TMEM230 DDX39A C22orf31 CATSPER3 DPY19L2 PICK1 SOX30 TUBA3E ASB17 DYNLRB2 OTUD4 DGAT2 KPNA6 KDM5A NACA AFF4 PARD3B ZNF473 SH3GLB1 PPM1A COX6C MCF2L2 REC8 SH3BP5 DCC MRPL51 FAM228A ZPBP TULP2 HACD3 RPA3 BTF3L4 LSM3 PANK2 WFDC11 LRRC39 USP15 LRRC72 CFAP206 SNU13 HSF2BP TM9SF2 EMC3 DRG1 CCDC62 METTL3 CMTM2 WDR41 PPP1R3E CCDC138 TRMT5 KDELR2 RNF141 COX7C VPS53 PMPCB SPMIP11 STK32C GALNT3 GTF2A2 DNAJC10 ZNF599 THUMPD3 ZBBX CGRRF1 TMEM191C CWC27 EXOSC9 LAPTM4A TOPORS CNBD2 RPAIN ZDHHC6 DDAH2 CUL2 TEKT2 ITFG2 EPS15L1 EPSTI1 GOLGA6L2 SRSF5 FAIM2 TXNDC9 XKR3 CLGN PEX5 CNOT8 DECR1 SULT1A1 SCRT1 MTPN ZBTB43 BCL10 SYCP1 FLT1 CCIN EIF3J COX5A TRIM42 KATNA1 TMEM205 SERF2 SRRM1 TSGA10 RSPH6A C10orf88 PKD1 AK5 IQCF6 ERICH2 CCDC34 FBXO24 RBL2 CYB561A3 BTBD8 CHIC2 BTG1 YBX1 LDHA CSNK2B CLIP1 LTAP1 MAGI1 FANCF CPEB2 KRABD1 LZIC ZNF433 ZC3H18 SPAG5 DERL2 WTIP ZNF821 DDX4 TSBP1 TMEM232 TEAD2 ATP6V1C1 ZBED8L COMMD3 PRRX2 NOL12 AREG SMIM14 CYB5D1 NDUFB1 ENAH SRGAP1 BTBD10 ACTRT3 DDX50 NECAP2 PPP6R1 SUCLA2 CIBAR1 HMGN2 ETNK1 PRPF38A RSPRY1 RMDN2 TGM7 GOLGA6L1 SKAP2 MRPL9 HSF1 ZNF106 MRRF C2orf78 SREK1IP1 ATP5MG GOLGA6L22 LNP1 SPATA4 ATG3 KLHL20 LRRC34 SPATA31H1 DYNC2LI1 CDKN1C NPIPB4 COMMD6 NDUFB6 BCAP29 ATF7IP ZNF891 BOLL ANKRD42 CCNB1 PXK GABARAPL1 CALM1 SUV39H2 ACTR6 TEKT1 C21orf91 TMC7 DUS2 CAGE1 RUNX2 CFAP107 SLC9B1 SPTLC1 RNFT1 DYNLT3 CEP152 SEMA3D MT2A RALA SPG7 LYSMD2 FH HOOK3 SPATA22 GOLGA6L4 EIF5B PSMD2 RGSL1 DPM1 CXXC5 ATAT1 RNF139 CFAP210 NDUFA8 DHRS9 NDUFB5 CST8 POMP CHD5 ATPAF1 ACYP2 XYLT2 MRPL42 NDUFA5 DND1 MFSD6 CIMAP3 TPP2 HYOU1 LECT2 ZNF24 ATP5PD SMAD1 DDX20 DEMA1 PRPF40A MYO9A AGAP9 DNAAF11 CPNE8 KDM4D MAK ANKLE2 EMC6 SETD9 TCTN1 CCDC82 BRDT CALCOCO2 EIF2S2 TBC1D28 NFIX RGMB JARID2 TRIM33 CCT8L2 SAP18 CFAP36 RBBP6 SOCS1 ETF1 CEBPZ CNNM1 YBX3 ERO1B AHCTF1 CFAP90 PHF1 CDADC1 ARHGEF2 KIAA0753 USP50 LRRC18 GCA HSBP1 C8orf88 TMEM258 AGAP5 SRSF7 CNOT1 RASA2 KLF11 CCDC174 TCF20 NSUN3 TEKT5 LARP6 KIAA1143 KHDRBS3 SLC7A7 LAMA4 PHETA1 ACLY POMT1 NDUFAF5 MPP2 MALSU1 EXOSC8 LRRCC1 PJVK CLEC16A GGNBP2 SPATA32 TCP1 RNH1 RPL23 SULF1 POLK SMIM12 TRIM69 TNKS PLAAT1 DNAJC2 ARL4D MKRN2 BRI3 RRP1B CCDC50 RANBP1 KPNA2 SOD2 CFAP141 WSB1 EIF5A GAK CCNT1 CEP76 CCNA1 ADAM20 EZH2 CTNNA2 LRRC9 CARS1 ZSCAN31 PABPC1 KIF5B MS4A6E ROPN1 UPF3B SLIRP TPRKB REEP3 SPINK2 ARHGAP28 UBXN8 HPCA ARL1 SPMIP2 ZNF570 LRRFIP2 DYNC2I1 MRPL47 SSBP1 TMEM45A PDP1 CAB39L FNDC11 UGT3A1 UBE2W TOMM20L APH1B PACS2 RNF114 RTN4 C2CD5 CFAP53 EIF2S1 UBXN4 MMS22L C22orf42 CEP41 AHRR BRD2 LUZP1 ACR SPATA17 KIF15 PSME3 RNF217 ANKRD7 SEC23B CCDC146 NDUFB2 GSK3B ELL TEX15 PCMT1 LRRIQ1 LNX1 STK3 WRNIP1 C2orf42 SPESP1 NPLOC4 ADGRG1 ZNHIT3 NDRG3 MRPS18C PPP3CC FRMPD2 CALM2 TMEM89 PPFIA1 TTC23L METTL25B PSMC2 OLA1 EAF1 PDCD6IP DESI1 SMIM23 NDUFA12 CDH18 RAP1GDS1 SAXO4 H3-5 NDUFV2 ALLC CDRT15L2 LDHC PSMB6 PHTF1 RBM7 PLCZ1 DESI2 DKK3 NEBL HERC5 COL25A1 CCDC27 RXYLT1 CLEC2D CCDC63 DYDC1 COX7B2 IZUMO3 ITFG1 ACOT13 ATP5F1B ACAT1 SLC35A5 C19orf18 HMGB3 PITRM1 REXO2 MIPOL1 CTAGE1 USP7 DBF4 RPL39L SPACA3 DEUP1 DIS3 NAA20 KLF17 CLIP4 C10orf120 GABPB1 CDC40 VDAC2 SF1 IQCE DDX5 MPLKIP BRD9 SLC16A1 FAM181A DKKL1 USP25 DDX24 TMIGD3 WDR26 SUN3 SIRT2 CWC25 NPHP1 RAB11A TMEM150A ARMC3 PPP4R2 SF3B2 AP5M1 KLHL11 MEX3B RDH8 ZBTB10 ABHD2 REC114 SCOC WDR53 MNS1 GFPT1 CCDC184 LRCH4 SOFU1 PSMB2 NOL7 ARF4 UQCC6 RAD23A UBE3A NLGN1 PDZD2 DYNLT2 CAP1 MDH1B UPF3A VPS28 CEP43 FANK1 ANKS1B VPS13A EIF3D SPDYE3 MYCBPAP IFI27L1 HAGH RAD21 DAD1 CIRSR FAM153A YBEY TUBE1 NOAZFP CERT1 LYZL1 HNRNPLL DDA1 DNAL1 FAHD2A INO80C PRMT9 SYNCRIP ZNF44 ZWILCH CHMP3 ZNF569 CREB1 FKBP4 SLC25A44 UCHL3 TTLL7 CDIP1 RETREG1 RSRC2 TAX1BP1 NADK2 IFT20 SUDS3 ARRDC5 ZNF479 GOLGA8B BAZ1A TZMP1 TTC29 DMAC2L DNAAF6 YWHAG TIGD4 TFB1M RSF1 TMEM190 SYCE3 NABP1 USP42 STK32B MTIF3 EFCAB9 CCDC116 TXNDC2 NUCB2 FAM209A ICA1 PPP1CB SLCO6A1 SPEF2 GORASP1 RHOBTB1 IP6K1 FAM8A1 CSE1L TALDO1 USP44 C1orf56 NRBP1 SMIM19 AGPS CBY1 SINHCAF AKNAD1 FDX1 CCDC110 ATP6V1G1 DHX32 H2BC11 USP37 LMAN2 FANCC SNX31 LYZL2 PSMA4 C1orf94 GPCPD1 WDR5 EDRF1 TP53TG3D GRINA IQUB DDX19B GLIPR1L2 TMEM247 GFOD2 NLRP1 PJA1 RAE1 TMEM144 GLCCI1 SLC44A5 SF3B5 ANKRD36 NUDT21 SPACA7 MRC2 TPR PALMD CCER1 KDM3A SPATA31D4 FIMP1 LPGAT1 UFD1 IFTAP USP32 LYZL6 RPL26L1 TMEM225 GKAP1 RFX1 CEP15 CCDC144A UQCRB SEC61B CABYR CEP164 BCKDHB KLHL7 DERA CIMAP1A CAMK4 CHCT1 COMMD1 RTRAF JRKL MAT2A CCDC121 CPSF3 MAFG S100A10 HSD17B12 USP34 THAP5 CKAP5 EIF4G3 CCDC183 RNF126 PLBD1 NPAS2 SLC71A1 C4orf51 RNF125 LCA5L SRSF2 PSMA7 RPS15A RNF14 OLFML2B CAPZA1 CIB4 SNX13 MRPL2 GOLGA4 BCL2L11 AASDHPPT FBXO22 PGBDF PRR22 SPCS3 PCCB ARHGAP15 SLC25A41 NDUFS3 MINDY2 ANLN LZTFL1 SPANXN5 SPIN1 OSCP1 RBM8A CLK3 GALR1 CCDC89 C1orf105 ARL14EP FAM76B DCAF12 PRKAR1A NUDCD2 NRXN1 ERCC4 HERC4 LRRC36 SRPRB SLC6A16 RPP38 TP53RK SLCO3A1 ORMDL3 FAM220A SSR3 DOC2A PCNA CEP95 NDNF ANKRD36B ANKRD12 DPH3 MAP4 SPMIP3 HADH FUS ZNF563 JKAMP SPRYD7 UBL5 AIMP1 FILIP1L METTL17 GOT1 TUT7 AGPAT3 G3BP2 BBX ZBTB1 SPATA31F1 DEPDC7 THAP2 USP46 AKAP13 C5orf47 C1orf174 LMNB2 HSPH1 IGF2BP2 LRR1 AHI1 ADAM29 PSMC4 RAB3IP RNF148 ST7 ODC1 USP1 CIMIP4 PLN LACTB2 C5orf46 ROCK1 HK2 ARID2 HSP90AB1 C20orf173 COX17 DNAJB7 TMF1 ZNRF4 SPAG4 SPAG16 N4BP2L2 MEX3C SOX6 PDCL2 CAMTA1 IZUMO4 MAN1A1 ZNF683 GLRX3 STOML2 ING1 COPS4 MOXD1 ADGB SDHAF3 HAUS6 EFCAB3 GMCL1 TJP3 C6orf118 MAP7 HMGB1 SF3B6 AK2 LYPD6B ATP5IF1 MTO1 PSMB1 ZNF280B TANGO6 FREY1 FOXP1 GON7 CCNH GARIN4 SLC38A9 PPFIA2 COXFA4 CYP2R1 TLR3 SPATA31G1 TMBIM4 PHOSPHO2 POLI TFDP2 SNX14 SUGT1 KIF9 GMPS LRWD1 DDHD1 CEP295 C4orf17 QSOX1 TUBB6 AKIRIN1 LRRC3B SLC38A6 TMCO2 GOLGA6L10 ODAD4 C11orf65 CYTH2 POLR2F PKIG SPMAP1 ANP32B NEDD1 MAPK3 FAM209B ACAT2 NCOA4 KIF21A RBPMS UQCRFS1 LIAS TRABD2A OR2H1 RFX3 PPIL6 CNBD1 FSD1L MRPS33 KLHL12 ZFP91 IDI1 DHX33 PCF11 ADSS1 CYCS CAPRIN1 AMN1 ZBTB38 ANKRD11 GOLGA8N BTF3 AFG2A NACA2 PELP1 SERBP1 STAM2 RPS7 CCDC74A ZNF677 KIAA0586 PRICKLE1 FBXO25 DYNLT2B ARID4B RAD17 CD59 MYO1D LYZL4 SAXO1 GOLGA8R IL4I1 HINT3 NEK10 BBS5 CEP135 ZMYND15 CCT4 MTCH2 C9orf153 HOXD8 DYRK4 TUBA3D FHAD1 MMP20 SWI5 PPWD1 CCDC74B CYP51A1 KBTBD7 CREM NDUFAB1 CCDC88A MIEF1 ZNF516 SCN3A URI1 HOMEZ IK CDKN2AIP FSIP2 EPHA6 CMTR2 AGAP4 RSPH9 MAPRE3 IGSF10 IFT38 DERL1 ZNF85 SPAM1 SIRAL2 CDC45 ZNF790 C6orf62 SMCHD1 ZC3H14 ATP5PF TMEM225B RBIS C11orf97 CCDC90B SHOC1 CD55 B9D1 RNF115 SPACA1 LMBR1L ATP1B3 WBP2 TMBIM6 PSMD11 ZHX3 HNRNPU C16orf86 WASHC3 SERP2 SSMEM1 SLC60A2 CIMIP6 C20orf144 FTMT FLACC1 ZBTB20 GOLGB1 PSMD3 ZNF428 SVIP HEMK1 ZNF622 WASF3 MYO19 CCDC181 PREX2 DNAJC3 TP53TG5 EMC8 ACSS1 GK2 PRR30 EFCAB13 UBAP2 EIF3A PEF1 CKB CRELD2 ANK2 CBX3 NSRP1 TES GSTCD NPIPB6 OLAH RO60 OST4 TEX29 MVK NKAPL ERGIC2 PIH1D2 PPP2R5E RNF11 ARAP1 NPIPB7 MRPS21 ATP5MK CFAP77 TEX9 SPACDR DDX52 CCDC192 SRSF9 ZFP42 GTSF1L LENG1 ANKMY1 SMARCC1 SIRT1 HNRNPF PTK7 CFDP1 PKNOX2 PA2G4 EFCAB11 CAND2 NDUFB3 LGALS8 SWT1 TEX55 PPHLN1 DYNC1I2 SRRM5 NPIPA1 ACTL10 XRCC5 CFAP20 XRCC6 AGAP6 TDRP GTF2F2 DNAAF1 MACROH2A1 DYNC1LI2 PLPP6 WRN YIPF2 PCSK2 RIMKLB FBXO3 IFT43 TRAPPC3 TRA2B FAM24A SLPI SUN5 DNAJB9 HNRNPA2B1 THAP6 CFAP96 SPATA16 PFN4 CCDC126 ERICH3 TOR1AIP1 UBC TRIML1 SAR1B CATSPERT NOL4 ADAM17 UBB RPL23A FAM186A TMEM59 GPATCH2L CACUL1 SPANXN3 NAPEPLD SCP2D1 DYRK3 PEX13 EWSR1 RPL36AL TDP1 AMFR SNRPB2 MRPS18B CFL1 LNPK ADAMTS17 ADAM32 PYROXD1 DNAJC21 ARHGEF39 ZFP36L1 WDR74 LRRC52 CUL1 PCNX4 CXorf66 LRRIQ3 PTRH1 EMC10 TDP2 ZRANB1 HECW1 NECTIN3 C18orf54 ATP5PO ABRA PTTG1 CFAP97 GNG5 CFAP95 ADAM7 C1orf185 ITPRIPL1 KXD1 CATSPERH CPXCR1 ASGR1 RBM25 MMADHC LMO1 KATNAL1 CHMP5 RTKN2 STARD9 FKBP2 PPP2R3C ENY2 SARAF ASNS TMEM210 PKNOX1 KCNV2 MFSD6L SDHB VGLL3 NDUFAF2 CLDND2 DCDC2C GTF2A1 MPP7 TAFA2 TRIM13 NDUFA6 USP8 MIF ADAD1 SUPT16H AQP7 HMGN1 CYP20A1 GOLGA6L9 ANKRD55 FAM135B UBE2D2 TRIM11 TRA2A MYO3A CACYBP AK6 H3-3A KIF1C NUP42 SENP2 CDC42SE1 CNN3 GARIN3 TADA2A MED13L LATS2 DXO TMEM220 RETREG3 NUB1 GARIN6 LIMA1 BLZF1 LAP3 ARPC3 TEKTL1 FAM162A KLHDC2 PLEKHA1 CNTN4 HMBOX1 BAP1 SAV1 LRTM3 KGD4 RSPH3 ZNF555 NFU1 DNAJA1 PAPOLA SPATA46 SPART CRLS1 PBK CCT7 H3-3B ZNF668 ZDHHC13 HOATZ EIF4G1 ABCA10 MFSD12 PDHA2 NDUFB4 GPR85 ZFP30 CHD1 PKHD1 SIVA1 PFDN4 ESF1 ODAD2 CCDC80 NFX1 MTNAP1 HNRNPC FAM221B ETFRF1 WDR46 EXOSC3 CDKL3 H2AZ2 EYA3 CCDC182 IQGAP2 DIS3L2 YTHDC1 RAB2A DRAM1 CCDC186 PPP2R1B TNFAIP6 PRSS55 LRRC73 KIAA1586 ACSL1 RPL7 ERG28 SYPL1 RIOK3 KRTCAP2 CPD INSL6 MAEL FDPS HNRNPA1 PPME1 ACRV1 GGH SH3YL1 DNAJC15 MMEL1 OPN3 FEM1B NRIP3 EMC4 CCDC66 MYH11 SPACA4 TOB1 ARIH1 VPS4B MEIOB THOC3 SNRPF FAHD2B PPP1R2 CDS2 AFAP1L1 PCM1 KTN1 FAM241B RSBN1L DBI C20orf96 CFAP300 GLRX5 HSPA1A GIGYF2 NF1 DGCR8 CETN1 NSA2 ZC3H10 RANBP2 APPBP2 SCAMP2 CAPN3 MKKS DYM CENPW SGTA NEK1 HIBCH METTL6 SVBP ZFC3H1 RAP1B TMEM260 FAM177A1 GPR18 FAM227A KIF27 SESN1 PSMD7 RER1 MRPS30 SLC36A1 TTC1 ATP6V1E2 PDPR RDH10 TDRD6 DRICH1 KIF5C MEST TWSG1 METAP2 ANKRD9 SPAG6 FARP1 MYH3 ZNF165 CD46 SMC6 TGFBR1 CCT6B UBE2R2 DPY19L1 NAGK KATNB1 TXNDC17 BAG2 WDR37 REEP5 DHDDS PP2D1 MAPK8 BSDC1 TMEM270 MORF4L1 SPMIP8 TEKTIP1 EIF3E BAZ2B STAT4 PSMG1 LRRC37B DNAI7 G2E3 GFER TPRG1 PLAC8L1 HCFC2 SCCPDH GPBP1 ZPBP2 EIF3M TSPAN19 MRPL3 CFAP91 RHEB EFHC1 HNRNPH1 WDR20 CTNNBIP1 PPP3R2 MTPAP RIBC2 TEX30 SPMIP10 NAA30 GEMIN6 POLR1H PIERCE2 SLU7 FGD4 PBXIP1 NDUFC2 HSP90AA1 ZNF846 LRRC8B CFAP45 SHOX2 DDX25 GALNTL5 LRRC46 PEX11G PDK1 NDUFAF7 MBD3L1 NUP88 EPB41L2 KRT15 C2orf92 XRN2 RFK ALDH3A2 ZNF829 ARHGEF7 CPAP DNAI4 SKIL EML2 SPAG9 TEX38 LANCL1 CEP57 RWDD1 ACTL7B UFSP2 BRAP ZCRB1 CCDC185 C3orf38 ERH MEIG1 MTDH PLCH1 TMEM191B SETD3 ZSCAN29 DNAJB6 EFCAB10 CCDC60 DNAJB4 MRPL39 ECRG4 POLR1B METTL23 DHX36 NFATC3 JPT1 ATP1A4 PRSS58 NEK11 PSD3 OSGIN2 TRIM17 KIFAP3 TTC3 FAHD1 CMC1 MOCS3 AGBL5 ATP23 COQ6 MGAT4C TAF13 AFG1L POLB MCM4 TSSK4 LTN1 CAST KLF4 CDKN3 PLK1 HINT1 IZUMO2 AP1AR CRADD OARD1 CSPP1 MRPL14 KLF5 EIF4G2 SRP14 ATP5PB CA9 ADAM30 PSMD6 CDC20 PSENEN CIMAP1C RNF151 NME5 NDUFS7 CCT5 HDAC9 PIBF1 CCT2 SPATA25 DES PSMG2 CLCN3 DSTN ANKRD28 CWC15 PAIP1 CLDN12 AMOTL1 ZNRD2 PPP6R3 TEX36 KIZ ATP6V1D PSMD4 NUDT4 MRPL18 GOT1L1 KBTBD3 CCDC117 SCAND1 TOR2A NDUFC1 ACRBP DNAH14 AKAP3 CCN6 FAM204A CCDC39 TTC19 TBC1D15 TUBA3C CHMP1B EBNA1BP2 ORMDL2 POPDC3 RANBP17 SPATA9 ZSCAN5A PDCD5 EEF1E1 CHST13 ZNG1A GABBR2 GTF2H5 VPS35 FKBP7 CTNNBL1 IL13RA2 SH3BGR ALDH1A2 ATF5 C15orf61 AP1G1 DRC2 GPN3 SLC44A2 BBOF1 RPL10L TBPL1 PACRGL FRMD3 SUPT20H DNAJC9 CCNB2 GPAT3 MED21 ELAVL4 MYO15A SESN3 EQTN PRSS37 JAK1 MDH2 NUDCD1 ZMYND12 PHF20 DNAH6 GLIPR1L1 EFHC2 DIAPH3 TTLL2 C12orf60 PPM1D TBC1D3I UTRN RORA UNK ZFAND6 PDHB IRF1 RPL22 CEP162 ZRANB2 CFAP299
Column: 41422_2018_99_MOESM11_ESM.xlsx-GENE-Unnamed_11
Caption: p-value < 0.01; |logFC| > 0.25 identified differentially-expressed genes (Fig. 3c; Supplementary information, Table **S3**)  Supplementary information, Table S3

Genes (335): RPL8 TSPAN16 C10orf62 MRPS25 SH3GL3 FIS1 MRGBP PRPH STK35 WBP2NL ACAP1 SLC22A23 TUSC2 ZNHIT2 SMCP CANX CYB5R2 NBR1 RAD23B CCDC57 FAM217A TPPP2 CARHSP1 RPS24 ETNK2 NT5C1B PARD6A TSSK6 OPTN FAM174C PDZD8 LYPD4 RND2 INPP5K MFAP3L PAQR7 DGCR6L ACSBG2 CYB5R4 NICOL1 ODF2 SELENOM STMP1 PSORS1C1 RPLP1 SMG9 PRKCZ ATP1B3 PTGDS TPP2 LELP1 COL9A3 NDUFS8 RPS15 RNF38 PTPMT1 TMBIM6 PPDPF CUTA TESC ENO1 UBA5 NUP35 FSCN3 GSG1 TMCO5A NRDC SMKR1 MOSPD3 KLHDC3 DCUN1D1 ZDHHC19 SORBS3 FNDC4 METTL26 SMIM47 FIBP CCDC91 STARD10 TMEM191C TP53I11 SLC25A39 MZT2B BOD1L2 TBX1 HBZ ZNF706 SPATA18 SENP8 MT-ND4 HBP1 MT-CO2 ZNF688 SLAIN2 PHF2 MTFR1L BCAS3 MT-CYB LEMD1 PRDX5 GARIN1A ODF1 PHKG2 GAPDH NDUFA13 WASHC3 GINM1 ARL4A RPL19 GNAS MT-ND1 SEC14L1 VRK3 LASP1 RPS19 CCNY RPL29 ELP5 PGAM2 DHX57 OGFOD2 SKP1 TTLL10 CCDC136 SLC25A28 ALKBH7 SLC25A46 HSP90AA1 NEURL1 LSMEM2 SH3RF2 TEX46 PSMD6 GUK1 MICOS13 SERINC3 METAP1 PCP2 DNAJC4 HIP1 GAPDHS TMEM31 UBL4B DPP7 AZIN2 TSSK3 PCSK4 C16orf78 GRINA ATXN1L PGK2 MISFA LPIN1 HSPA4L SLC38A7 TREH MAP1LC3A PAFAH1B1 FRMD6 GPX1 ASB5 ANAPC11 ACP4 GPX4 ALDOA SLC39A13 UBXN6 CRAT MT-CO3 TIMM50 FUNDC2 GSTM3 MORN3 RMND5B CAPZB RFTN2 TRIR MS4A14 CCDC197 DYRK1B USPL1 CLPB TENT5C OAZ3 CYSTM1 STPG3 C11orf42 REEP6 BZW1 LYLDT1 TPI1 GUCA1A KIF2C MCRIP1 FSCB CIB1 NELFE PHPT1 ETV2 CENPU PROCA1 TPGS2 TMEM147 CHID1 CLCNKA SRP54 TEX44 PRM3 EIF4E PSMA6 C3orf22 HDLBP SPCS1 ISG20L2 SELENOK TSPAN1 C19orf53 EGLN2 ARHGAP35 PDE4A C5orf52 SLC67A1 ADO PPP1R11 DYNLL1 MAD1L1 RHBDD2 SPEM1 RABAC1 C16orf82 DDX3Y TEX38 STX8 MT-ATP6 TBATA NDUFA3 ZFAND3 AK1 CRISP2 BPIFA3 EIF3G ADIG MRPS7 MT-ND3 FAM76B TMEM120A WASF1 MCRIP2 GLUL MFF TMEM210 PCGF5 ODC1 OAZ1 TSPAN6 MAP2K2 UBA52 GSTZ1 CABS1 DDX3X SPMAP2 SARAF PAOX PLBD2 TMEM53 YPEL5 POMC CXCL16 SPATA3 MYL6B RPS5 SPEM2 SLFNL1 TCP11 RNF44 SGCA PGBDF PHOSPHO1 CIMAP1D FAAP20 MT-ND2 TPD52L3 DNAJB8 PSMC5 MPC2 RNF138 RPL32 UBQLN3 PTP4A1 RCC1 RAB3IP CBLN1 SLC27A5 ELOB OSER1 MAD2L2 DUSP18 FKBP8 PKM NSUN4 ELOF1 NDUFA9 UBQLNL ZMIZ1 NUPR2 SHARPIN PCYT2 DUSP15 GPR137 RGS22 MT-CO1 VTI1B RPL35 PRR30 CHPT1 PPP2R5A SPATC1L LRRD1 RANGAP1 TMEM91 TOLLIP BBLN RAB11FIP4 BCL2L14 PRM2 AGBL5 ERI3 LRTOMT ANKRD53 AKAP1 UBE2N FBXW5 PFDN5 ABHD1 SPATC1
Column: 41422_2018_99_MOESM11_ESM.xlsx-GENE-Unnamed_12
Caption: p-value < 0.01; |logFC| > 0.25 identified differentially-expressed genes (Fig. 3c; Supplementary information, Table **S3**)  Supplementary information, Table S3

Paper: PMC6274646 (part 4 of 5)
